Paper: PMC9114018
Gene lists read by software from the paper's tables and supplementary files (Rummagene). Names were converted to human gene symbols, whatever the organism studied; row order is not kept.

Column: 41421_2022_418_MOESM3_ESM.xlsx-a_1155_protein_matrix-GeneName
Caption: proteomics analysis, leading to high-quality identification and relative quantification of 1155 proteins (Supplementary Table **S3**)  Supplementary Table S3
Genes (1075): PGD, SAA2, PTPN18, GALNT2, COL3A1, GBP3, ARPC2, SELP, PRKAR2B, UBA7, CTBS, KPNB1, CDHR2, NENF, CFL1, JUP, SUMO4, ELANE, S100A12, XPNPEP1, BST1, SERPINF2, PTPRG, CA2, IGF2, HSPG2, C1RL, CPB2, SPARCL1, TYMP, PPP1CA, HBG1, APOA5, MAN2A1, PRKAA1, SELENOP, TNNC2, VIM, PSMC4, ANXA5, RPS5, IGFBP7, PGK1, IDS, PGM2, GGT5, FGL1, FCN1, ERP29, CHID1, ASAH1, ROBO4, SELENBP1, IGFBP1, ERP44, SPINK1, ARPC5, ALCAM, MYL6, HABP2, CILP2, TCP1, COL1A1, PKM, TNXB, PROS1, ADGRG6, SRI, IGFBP6, CAPNS1, THBS1, LTBP1, KCTD12, SUSD5, EIF4A1, BRK1, YWHAQ, PSMB4, VCAN, CD109, TIMP1, ACTN1, GP6, PSMB3, FAM20C, APOM, PDLIM5, FGA, GNPDA1, SKP1, SNAP23, HBB, PCDH18, TAGLN2, LIMS1, CDH5, GAS6, IGDCC4, GRB2, TKFC, MCAM, ADGRL4, CCT5, SVEP1, CORO1B, PI16, CLEC3B, DTD1, NECTIN1, RAB35, POMGNT1, MYL1, SERPINE1, DBN1, FCGR3B, PSMA7, NHLRC2, STMN1, VASP, FAT4, CPA1, EIF2S1, GRN, ART3, PDCD1LG2, CBR1, CLTC, ALAD, RSU1, CDH1, MTAP, OLFM1, LMAN1, GSTP1, F5, KNG1, PEBP1, SERPINB1, PDE5A, CCT8, MANSC1, IGFBP2, GNPTG, SEMA3B, DARS1, ADGRF5, CFD, CP, PIGR, ATIC, ENO1, L1CAM, PHOX2B, FGFR1, PRCP, PRSS8, GLIPR2, SERPINH1, VSIG4, CRHBP, YARS1, PZP, CFHR2, SBSN, HSPA5, HP, MIA3, FKBP1A, P4HB, KLKB1, SERPINA4, LCP2, CALD1, PRAP1, HYAL1, SSC5D, FCGR2C, RAB11A, APMAP, RPLP1, PCBD1, PTGDS, ANTXR1, TTR, EHD1, ARF4, PSMA1, GUCA2A, BLVRB, KRT78, ARSG, ASGR2, HRG, DCD, POSTN, PPBP, SNX12, CPB1, CDH6, SKAP2, MUC1, RNH1, SFTPA1, PDIA5, BMP1, MSN, ISOC1, ITGA2, C1R, S100A6, ITIH1, FCGBP, ICAM2, SPN, CFHR1, PSMA5, ERAP2, PACSIN2, SERPING1, INHBE, PHPT1, MRC1, ITIH3, CRLF3, CRP, PITHD1, DBH, CFB, CYCS, ACO1, LGALSL, KRT5, LDHA, BCHE, RECK, ST6GAL1, DBNL, C3, ITLN1, ECM1, FCRL5, RAB27B, NID2, FGG, HLA-DPA1, TUBB1, PLXND1, KRT9, PON1, TALDO1, PECAM1, QPCT, ICOSLG, LUM, UMOD, LCP1, MADCAM1, NME2, KRT6B, CTSZ, ORM2, PRKCSH, ANXA3, ASL, LTA4H, VNN1, PPIA, MDH2, OLFM2, APOF, GPI, C5, ADAMTSL2, CST3, RTN4RL2, ENPEP, PDLIM1, LILRB5, PGM1, EXT1, ACE, PLA2G7, QDPR, UGP2, ARHGAP1, S100A8, NIPBL, STXBP2, SERPINB6, PCSK6, CLIC4, CPM, ANXA1, ITGA2B, PF4V1, SELL, LYVE1, FTL, PTPRM, GBE1, PLXDC2, EML2, HSPE1, A2M, ANTXR2, CBLN4, SRGN, ATP6V1A, SEPTIN11, CTSL, MYL3, MB, WARS1, MYH7, FLT4, MGAT1, FBP1, SUN3, CTSS, TGOLN2, ALPL, CALM3, LIPC, LPL, TTN, HEXA, DSC1, DDT, ATP5F1B, NUCB1, CHL1, GPT, MYH9, PDGFRB, CLSTN1, LAMC1, IL13RA1, CDHR5, PSMB2, NELL2, THBS4, C4A, MPO, LIPG, TGFB1, OIT3, EZR, CDH13, RAN, PXDN, DKK3, EMILIN3, ALOX12, GNAT3, CNTN1, ARHGDIB, EPB41, KRT81, ITIH2, APOB, CSK, PSME2, PARK7, C1QC, PMEL, APLP1, CRELD1, ISLR, VTN, CASP3, COL18A1, ITIH4, PCYOX1, HSP90AA1, TBCB, H3-3A, PAFAH1B1, C4BPA, RBP4, AP3B2, IL1RAP, PLEC, VCAM1, COL6A1, DCTN2, HBD, MPST, CD99, LASP1, UBA52, AGA, DPT, H2BC21, PTX3, CLU, HSPA4, RAB10, SAA4, CPN2, GAPDH, LGALS1, LILRA3, ANG, HTRA1, PLA2G15, GLOD4, PFN1, CAPZA2, HLA-B, TMSB4X, PPIB, SLC4A1, ARHGDIA, APOC4, GSTO1, PSME1, NEO1, PIP4K2A, PLXNB2, TXNL1, FGB, PAPLN, CXCL12, IGF1, MYH2, CD58, FHL1, PON3, FHOD1, MARCKS, B3GNT8, KRT17, S100P, DMTN, CHI3L1, BLMH, ICAM1, CBR3, CALR, C9, SH3BGRL, HSPB1, EFEMP1, MYH1, PDIA3, KRT10, MGP, TNNT3, PTPN6, APOA2, SIGLEC5, PKD1L1, CORO1A, TPM1, MST1, APOC2, FDPS, PODXL, BASP1, GYPA, ACTG2, TNNI2, LDLR, PSTPIP2, SEPTIN6, ACP1, SLC38A10, COL5A1, GDI1, PRDX2, OGN, RAD23B, ADAMTSL4, CAPN1, LAMB2, CCT4, ANPEP, ENG, ENPP2, CD9, RAB7A, CTSA, PSMB10, AZGP1, ARG1, F2, QSOX1, RAB14, LRG1, SLC3A2, TIE1, FTH1, TPP2, VMO1, SIAE, GRAP2, NRP2, FGFR4, PTPRJ, ARHGAP18, GP1BA, VWF, UBE2D3, TKT, PDIA6, FCN3, HAVCR2, RNASET2, GOT1, HSP90B1, ACY1, PLIN3, TPM2, PROZ, MAPRE1, CNTN4, PTPRF, PKHD1L1, VCL, NHERF1, ACAT2, CDH11, ALDOC, PLG, PSMD9, CCT3, SPTB, LAP3, NRXN1, IGFBP3, WDR1, SERPINA5, TMEM132C, KIT, SULT1A4, HMCN2, PCSK9, MYOC, A1BG, BIN2, PLTP, SULF2, UGGT1, GP1BB, NEGR1, CSPG4, C7, SFTPB, SERPINA7, CADM1, PA2G4, CLN5, CAT, LAMA2, B4GALT1, DPYSL2, SHBG, TFRC, LGALS3BP, KRTDAP, F11, ACTB, FLG2, ITGB1, PCBP1, CCT7, TNNC1, CNTN3, NAGLU, STAB1, DPP3, TNN, BLVRA, NEDD8, SERPINA10, ATF6, TGM3, APOC1, G6PD, MANBA, STK26, HPD, EGFR, SH3BGRL3, IDH1, LTF, PPM1A, RAB5C, GKN1, TXN, CCL5, MAN2A2, PDLIM7, ENO3, COL6A3, FAM234A, RAB6B, HK3, SNCA, CNDP2, LRP1, PTGES3, CALML5, PPM1F, MMRN1, SDC4, CDH2, CPN1, SNX6, VASN, MYL9, LAMB1, BTD, IGFBP5, SPON1, C6, C4B, YWHAE, TCN2, SPP2, PRG4, GSS, NIF3L1, FBLN5, SEPTIN2, FLNA, PTRHD1, PVR, ANGPTL3, LBP, TAOK1, F7, HEXB, CCDC126, PRDX6, CFH, PSMA3, LDHB, DSC3, TUBA8, CKM, CFHR5, PROC, S100A11, NAP1L1, MSLN, CAVIN2, IGF2R, FN3KRP, EIF4A2, EPHA1, HPR, AFM, TPM4, IGLL1, GOLIM4, STIP1, PSMC6, TXNDC5, SOD2, APOD, MASP2, LMNA, TUBB4B, NRCAM, PRSS2, IL1R2, HLA-C, GC, MAPRE2, TMSB10, PLXNB1, RETN, UNC13D, PROCR, ARPC1B, CSRP1, CFI, GANAB, NID1, COMP, AMBP, MET, F10, LPA, C1S, GSR, PPP1R7, C8B, ORM1, KRT20, AZU1, BOLA2, MMP9, CALU, NRP1, HSP90AB1, FBLN2, KRT6A, SERPINA1, DPP4, SEPTIN7, HLA-DRA, F13B, ABI3BP, PRKACB, ADH5, UBA1, CPQ, PSMB7, NUCB2, CHGA, B3GNT2, TPM3, RHOA, PEBP4, AK1, HGFAC, TUBB, ABI1, SERPINA6, CD248, CTSD, RGS10, ALDOB, PNP, SIRPB1, MDH1, PSMA2, LOC102724971, MTPN, PYGB, TMOD3, CMPK1, ADH4, ERAP1, HLA-DRB1, RAB1A, UFC1, OLFML3, ZNF263, TSKU, LSAMP, BPGM, MAN1A1, IL6ST, ACTR3, DIAPH1, MFAP4, APOA4, CD55, FBLN1, AMY2A, STRAP, H1-3, ITGB2, EEF2, TUBA1A, YWHAH, GMFG, F9, CUTA, ARPC3, GP5, PSMB5, LSR, PEPD, SHH, PSAP, PDCD6IP, ITGA6, APOE, TBCA, SPINK5, TGM2, ARRB1, CA3, MAPK1, ILK, SCGB1A1, B2M, COL6A2, COTL1, NSFL1C, JCHAIN, SNTB1, MASP1, SARS1, CDV3, PSMA6, FRMPD1, MANF, LCAT, DSC2, ANK1, RCN1, GPNMB, GOLM1, CAP1, COLEC11, GDI2, FUCA2, PRG2, CCT2, FSTL1, HEG1, TLN1, GPX1, TJP2, APP, FUCA1, RDX, ALDH1A1, PGAM1, CSF1, FBN1, FABP1, ANGPTL6, PYGL, CAPZA1, BNC2, S100A4, GLUD1, TPI1, TIMP2, VCP, RELN, ROCK2, FYB1, F12, CNN2, TF, RPLP2, EPHA4, RAP1B, CES1, TXNRD1, CRTAC1, GGH, CTTN, CLEC11A, CLIC1, PDCD6, B4GAT1, LAMP1, SDF4, APOH, HPX, ADH1B, REG1A, OTUB1, FCGR3A, ST3GAL6, HK1, RANBP1, FAH, DLD, CORO1C, KRT2, MMP2, C2, FETUB, PSMA4, PLEK, HLA-A, SAA1, TUBB2A, SELE, CR2, LMAN2, CNDP1, SNED1, CD163, CRYZ, PGAM4, CFP, F13A1, STOM, CYRIB, C1QA, DPM3, GARS1, DPEP2, FN1, PTPRB, SPP1, ADA2, RPLP0, KRT16, BHMT, ADAMDEC1, CAMP, SEMA4B, ARPC4, BCAM, CETP, CACNA2D1, SERPINB9, CST6, MERTK, ADIPOQ, ATRN, COLEC10, CA1, KRT6C, PSMB6, C1orf56, NEXN, SEMA7A, ADAM17, AXL, GGT7, DNM1L, INHBC, PAM, PDIA4, CD5L, PRDX5, EIF4H, CDON, HAGH, SPARC, NTSR2, GPX3, SPTA1, EIF5AL1, AHSG, YWHAB, SERPINC1, CZIB, FAP, CAMK1, SOD3, C1QTNF3, TPP1, PLXDC1, CNTFR, KRT1, AGT, WDR44, GALNT6, ADGRE5, DSG2, ENO2, FERMT3, ITGA7, GALNT7, C1QB, HSPA1B, SERPINA3, AHNAK, PRDX1, EHD3, SND1, ANXA2, HPRT1, AOC3, CASP14, S100A9, FAM3C, TINAGL1, TPT1, CNNM2, NOTCH1, UBE2N, RARRES2, NCAM2, DSG1, LYZ, S100A7, TUBA4A, SOD1, SERPIND1, MYDGF, CRISP3, H6PD, C8G, KRT14, F8, TGFBR3, CD44, ACTN4, APCS, EXT2, SERPINA11, APOL1, MEGF8, PGLYRP2, ARF3, JPT1, TREML1, CFHR3, YWHAG, EVC2, ZYX, KIF2A, PRSS1, HPSE, YWHAZ, ICAM3, PCDH12, LCN2, GGTLC3, DAG1, PARVB, APOC3, FGL2, MINPP1, AGRN, ITGB3, ITGA5, TWF2, CAND1, CEMIP, SLC2A3, SPINT1, APEH, NRGN, PTPRK, BPIFB1, FCN2, CTSF, PCOLCE, MBL2, HSPA8, DSP, CD84, BID, GPLD1, EEF1G, CAPZB, HSPA13, EEF1A2, PSMB1, HBA1, PTPRS, ARSA, FLNC, RNASE2, CD14, OSCAR, VAT1, PRKAR1A, RAB2A, ALDOA, ANXA4, SERPINF1, TNC, NCAM1, ATP1B1, MMRN2, AMY1A, ACTR2, ENDOD1, HYOU1, C4BPB, C8A, MYLK, OMD, ATF6B, TGFBI, CTSG, CCT6A, OAF, PSMB9, ADAMTS13, GSN, USP5, CD59, IGFBP4, IHH, APOA1, IGFALS, ALB, MYL12B

Column: 41421_2022_418_MOESM3_ESM.xlsx-b_751_protein_matrix-GeneName
Caption: proteomics analysis, leading to high-quality identification and relative quantification of 1155 proteins (Supplementary Table **S3**)  Supplementary Table S3
Genes (688): KCTD12, APLP1, ADAMTS13, FCN3, AK1, DKK3, SAA4, PDGFRB, SAA2, ST6GAL1, SELENOP, ADAMTSL2, PCBD1, CTSZ, GSTO1, PSMD9, PHPT1, TPP2, PSMA1, LCAT, SPP1, KPNB1, ATF6, PGM1, FRMPD1, PTPRS, CNN2, ICAM3, CBLN4, DCTN2, PA2G4, MASP2, TNNI2, CCT2, F7, HMCN2, EPB41, MYOC, PI16, BTD, CILP2, KRT16, S100A6, FCN2, TCP1, CTSG, PACSIN2, EXT1, CBR1, CTBS, CNNM2, CFH, ARHGDIB, CPB2, GGT7, ARHGAP1, CYCS, NCAM1, TMOD3, FGL2, ICAM1, ADIPOQ, CD59, APEH, PROZ, ENG, CRLF3, KRT9, SERPINA3, APOE, GLOD4, TBCB, CD5L, KRT5, SPP2, HTRA1, DDT, TPT1, PPP1R7, PPIA, TYMP, ANXA3, AMBP, COMP, VMO1, PSTPIP2, CDH1, CPQ, AHSG, LGALS3BP, ADGRL4, PODXL, MRC1, APOB, TALDO1, KRT17, GC, BMP1, FCGR3A, FHOD1, LSR, FCRL5, PHOX2B, P4HB, PTGDS, SVEP1, SERPINA1, NECTIN1, FBLN1, AGA, EIF4H, ART3, PYGL, MDH2, CFB, ATRN, NUCB2, MPST, SERPINF1, PDLIM7, AZU1, LOC102724971, PRSS8, RETN, APOA4, TKT, CTSL, CD44, ANK1, TTR, C6, GALNT6, HSPA1B, UFC1, ADH5, ARSG, VTN, ITIH1, EPHA4, PSMA7, PDE5A, PIGR, PSMB3, QPCT, DSC2, BPIFB1, C1QTNF3, HLA-A, RELN, TMEM132C, MAPRE1, GUCA2A, FTH1, CEMIP, PSMB7, BLVRA, PTPN18, TFRC, SELP, PCDH12, SNX12, IGFBP1, CYRIB, OLFML3, HLA-B, CUTA, IGFBP6, HEXA, KRTDAP, HAVCR2, SELE, CZIB, F13B, CDHR2, CCT6A, CDON, UBA52, BPGM, RBP4, GALNT2, ABI1, HYOU1, HSPE1, VCAM1, MGAT1, PSMB1, EZR, DIAPH1, ELANE, KRT1, C8G, MAPK1, UBE2D3, TAOK1, PROS1, GBP3, FGFR1, GRN, SCGB1A1, SNX6, TMSB4X, TNNC2, DBH, RAB14, SEMA4B, PAFAH1B1, SAA1, RAB1A, KIF2A, C4BPB, CLEC3B, FBLN2, HEXB, TPM2, TGM2, TWF2, RAB6B, CFI, CRHBP, C1R, NHLRC2, ANTXR1, SERPING1, CD55, C8A, PLA2G7, CXCL12, ITIH3, PSMB10, HPD, CAND1, C4A, LIPC, PGD, ENO3, SNTB1, H1-3, PSMA5, ACAT2, UNC13D, MIA3, C9, ZNF263, IGFBP3, SPINT1, KRT6C, DSG2, HAGH, CRP, PYGB, PGAM4, S100P, CDV3, PITHD1, AZGP1, SIGLEC5, SIAE, ALAD, F12, PGM2, RPS5, SERPINA6, TGM3, PDIA5, CSK, DPT, YARS1, RPLP0, AMY2A, PLG, DNM1L, APOH, MADCAM1, HRG, BNC2, APOC4, SH3BGRL, ALDH1A1, NENF, GSR, HSPA5, OLFM2, GGTLC3, RAN, KRT14, SARS1, PRKAA1, KRT10, NCAM2, PAPLN, SPINK1, PPM1F, SRI, IGDCC4, SOD1, RAB27B, AGT, COL5A1, RAB35, CALML5, PROC, MINPP1, CFHR3, IDH1, CA3, F8, LCP1, GYPA, NRCAM, PEPD, MYH2, KRT20, CD99, C1QC, PDCD6, STMN1, PRKACB, ERP29, LPA, PSMB9, UBA7, APOA2, DBN1, CPA1, COL6A2, SEMA3B, CASP3, PCOLCE, HPSE, ST3GAL6, SPON1, PRKCSH, SERPINB9, GPX3, FYB1, SIRPB1, SUMO4, STXBP2, PRSS1, MAN2A1, HK1, GOLIM4, CCT7, LDHB, ADAMDEC1, BID, PRG2, IGF1, THBS4, KRT6A, HLA-C, HLA-DRA, FHL1, PRKAR1A, FLG2, CTSS, HGFAC, MYH7, PZP, PSMB5, QDPR, IL1RAP, APOC2, COL6A3, HP, CD163, RNASET2, PRG4, HBG1, CNDP2, PPIB, ADGRG6, APOF, ANGPTL3, BHMT, CAPNS1, PCBP1, TNNC1, TXNDC5, PRAP1, CDH6, FETUB, CAT, CMPK1, PSMC4, BLVRB, AMY1A, ARSA, CNTN4, ITGA2, POSTN, SERPINA4, KRT6B, EML2, APOC1, EIF2S1, IDS, LMAN2, HSP90AB1, C5, CHID1, TXNL1, ATP1B1, PSMB2, CHL1, STIP1, MANBA, SPTA1, PRCP, C4B, ACO1, TGFBR3, DPM3, SHH, GALNT7, PSMB4, B4GAT1, CDHR5, FKBP1A, PCYOX1, TNNT3, ARF3, NELL2, B3GNT2, IGFBP5, EIF4A2, TXNRD1, RAB5C, CST6, H2BC21, UMOD, UBE2N, KRT81, SPTB, SELL, FLNC, PSMC6, BASP1, AP3B2, FCN1, SHBG, SERPIND1, STAB1, AOC3, PLXNB2, SNCA, ITGA7, USP5, ORM1, CPB1, JPT1, RPLP1, CCT4, ITIH4, GPT, LUM, SULF2, PPM1A, APOM, ITGB1, NTSR2, HLA-DRB1, GRB2, NOTCH1, NHERF1, SPN, GGT5, SKAP2, CLSTN1, MYDGF, APOA1, CLEC11A, IGFBP7, PLIN3, KRT78, PAM, GLUD1, SFTPA1, PTPRK, UGP2, SPARCL1, APOL1, NEDD8, RECK, C3, KRT2, SPINK5, FAT4, SEPTIN11, WDR44, PLA2G15, ACP1, GSN, CDH11, DSG1, PGLYRP2, ACTR3, CAMK1, PDIA6, PDCD1LG2, CFHR2, C2, SERPINA10, GNPDA1, SNAP23, MB, SKP1, TUBA8, LAMB2, NAGLU, HPRT1, APCS, GPNMB, SERPINA7, LRG1, DLD, BRK1, FCGR2C, F10, LASP1, PLTP, ATF6B, BOLA2, MTAP, CRELD1, TTN, CCT5, A1BG, JCHAIN, ANTXR2, AGRN, CRTAC1, STK26, SLC4A1, LTA4H, RANBP1, TGFB1, PIP4K2A, HK3, TF, CCT3, PRKAR2B, IGFBP4, LCP2, CD58, CPN2, SDF4, SLC2A3, PTGES3, A2M, ANXA4, DPYSL2, ITGA6, COTL1, CTSF, BIN2, UGGT1, RDX, ARHGDIA, B4GALT1, C8B, RTN4RL2, SUN3, EHD1, GSTP1, ATP6V1A, GBE1, SULT1A4, PEBP1, KLKB1, PON1, ADAM17, PF4V1, DBNL, PSMA4, ARF4, SSC5D, STOM, HLA-DPA1, LAP3, IGFALS, LRP1, PTPRB, MARCKS, GAS6, IL1R2, EIF5AL1, TIMP2, SDC4, EEF1A2, ISOC1, PMEL, RNASE2, ADGRE5, CNTN1, C4BPA, FAM3C, EXT2, RAB2A, PTX3, SERPINH1, MYLK, LILRB5, ASGR2, ADA2, KNG1, CLN5, FGFR4, OMD, ASAH1, MSLN, CCL5, XPNPEP1, C7, PPP1CA, PTRHD1, SERPINB6, TNN, PSMA3, TCN2, CSPG4, DSC1, GOT1, HSPA13, STRAP, ALOX12, EVC2, CHI3L1, ATIC, PKD1L1, PRSS2, LMNA, MANSC1, FN3KRP, DARS1, PSMA6, ITGA5, ORM2, GPLD1, FAP, CASP14, PXDN, IL13RA1, NIPBL, ROCK2, TSKU, CR2, TNC, ANPEP, AFM, VNN1, IGF2, TINAGL1, CFP, LYVE1, GLIPR2, NUCB1, IHH, GRAP2, PDCD6IP, APOD, PSMA2, FCGR3B, FDPS, NEGR1, CP, ENO2, LIPG, ERAP2, MERTK, NRXN1, APOA5, CRYZ, CAPZA2, GNPTG, HPX, ARPC5, PTPRF, MYL3, CDH5, CSRP1, PEBP4, HYAL1, OSCAR, FSTL1, REG1A, HSPA4, SFTPB

Column: 41421_2022_418_MOESM4_ESM.xlsx-DEPs-GeneName
Caption: However, 529 circulating proteins were significantly different between Omicron and non-COVID-19 individuals (Supplementary Table **S4**)  Supplementary Table S4
Genes (468): JCHAIN, HAGH, ITGA6, ALAD, GNPDA1, WDR44, CCT4, H4C1, SERPING1, CFI, GGTLC3, TTN, UBA7, ADGRE5, UBE2N, NHLRC2, GPT, PPP1CA, ALDH1A1, PAFAH1B1, F7, P4HB, CNTN4, IDS, LILRB5, SLC2A3, LASP1, TXNRD1, ORM2, GUCA2A, ANTXR2, CHI3L1, CTSS, PSMB1, H4C8, PLXNB2, C8B, FHL1, ATIC, PROZ, FCGR3A, MTAP, CYRIB, PGM2, BMP1, HPRT1, ANGPTL3, DARS1, BRK1, HTRA1, SEPTIN11, ANXA3, IGFBP5, CTBS, ART3, PDE5A, KPNB1, FCN2, H4C12, RBP4, SHBG, PDLIM7, COL5A1, CPA1, HPD, ENO2, KRT81, TNNT3, FN3KRP, PEBP4, LUM, DPYSL2, GSR, C8A, APLP1, MYLK, EIF2S1, CNDP2, PSMB7, CMPK1, C4BPA, CPN2, SIRPB1, KCTD12, H4C2, SERPINB6, AMBP, IL1R2, ZNF263, PLIN3, BID, CNN2, SERPINA4, PPM1F, PKD1L1, CLSTN1, DDT, SNAP23, EXT1, APOC2, PRCP, EHD1, DIAPH1, STXBP2, SVEP1, C1QTNF3, SUMO4, A2M, GLUD1, FAP, MAPRE1, DLD, SELE, CBR1, LAP3, RAB1A, PSTPIP2, IL1RAP, FCN3, ITIH4, ACP1, DPT, ISOC1, SERPINA1, VTN, TTR, SERPINH1, CD55, PMEL, GALNT6, CDH5, TWF2, MAPK1, HP, PGM1, PGD, PLG, TYMP, HEXB, SEMA4B, COTL1, ITIH1, CCT2, PTX3, FHOD1, CLN5, CD5L, IGFALS, ERP29, OMD, CDH11, ARF4, SEMA3B, CPB1, ITIH3, LTA4H, LIPC, ACTR3, PPIA, NHERF1, TXNDC5, C1QC, SDF4, RNASE2, SKP1, FRMPD1, HSPA13, CNTN1, B3GNT2, PRSS2, UMOD, AGT, PACSIN2, ATP6V1A, CR2, CASP3, GPLD1, APOL1, H4C14, RAB27B, GSN, TIMP2, FYB1, PPIB, ACO1, ASGR2, CHID1, C4B_2, ARSA, LCAT, A1BG, STRAP, PCYOX1, ARF3, AK1, GRB2, ELANE, APOA1, TXNL1, HRG, TAOK1, FCN1, BIN2, CTSZ, PITHD1, CCT5, PPM1A, SERPINB9, SARS1, APOF, ASAH1, CSK, RAN, C4BPB, RPLP1, CA3, MASP2, GALNT2, C6, TMSB4X, TCN2, HK1, DSC1, GRAP2, ADH5, PRSS1, MPST, SH3BGRL, LIPG, DNM1L, DPM3, PTPN18, C3, ARHGAP1, GLIPR2, APEH, CD58, MIA3, NELL2, APOA5, PLA2G7, SAA1, TPM2, C8G, S100A6, TMOD3, TKT, LRG1, GOLIM4, CRLF3, NOTCH1, MRC1, ALOX12, CRHBP, HSPA1B, H4C15, CNNM2, H4C3, SOD1, CAPZA2, PTGES3, VCAM1, KRT20, FTH1, MYDGF, CFH, CRYZ, COMP, AP3B2, LAMB2, AZGP1, C2, NENF, EPB41, BNC2, VNN1, STAB1, PSMC4, PRKAR1A, MDH2, GALNT7, PRKACB, SNX12, CSPG4, BHMT, H4C9, RELN, SFTPA1, FAM3C, PSMA6, MSLN, ADA2, NECTIN1, SKAP2, C7, F10, PSMB10, IDH1, SDC4, NEDD8, C5, FGFR4, SERPINA6, TPT1, ANTXR1, PRG4, CCT6A, RAB6B, FBLN1, STK26, KIF2A, H4C13, AGRN, TGFB1, H4C6, HEXA, GLOD4, SIAE, SERPINF1, HK3, TFRC, CAPNS1, KRTDAP, H4C5, SERPINA7, NCAM1, HYOU1, PTRHD1, PF4V1, CCL5, CAND1, ADAMTSL2, SHH, CFHR3, FETUB, MAN2A1, NAGLU, SPINK5, COL6A3, HSPA4, ABI1, BPGM, SERPINA3, CFHR2, EIF4H, SUN3, SERPINA10, PSMA5, TCP1, CDV3, LDHB, SPTA1, ATF6, EIF5AL1, RAB2A, ORM1, TGM2, AFM, CPB2, YARS1, PLA2G15, OSCAR, CAMK1, AOC3, PIP4K2A, KLKB1, DSG2, GPX3, ARHGDIA, PTPRK, RAB35, BLVRB, UGP2, PPP1R7, PI16, ITGA5, LRP1, NIPBL, CFB, APOH, IGFBP1, CD163, APOE, PCBP1, HSPA5, SULT1A4, GSTO1, SAA2, PRKAR2B, PEPD, DSC2, PDIA6, C4B, C1R, S100P, BOLA2B, ENG, CBLN4, C4A, PIGR, HSPE1, GPNMB, GBE1, LMNA, SLC4A1, RDX, GGT5, OLFML3, TALDO1, RANBP1, TUBA8, ARHGDIB, SPTB, BOLA2, SNTB1, PSMB2, HLA-DRB1, CZIB, HLA-B, CCT7, APOC1, DBN1, EZR, H4C4, GBP3, CHL1, PDCD1LG2, PYGB, PTPRF, PAPLN, LOC102724971, APOA2, PDIA5, CXCL12, TF, C9, ROCK2, UGGT1, LCP2, PYGL, ADAMTS13, TBCB, PGAM4, UFC1, DBNL, TNC, ANK1, PHPT1, PROC, SERPIND1, SPP2, PEBP1, PSMD9, NRCAM, F13B, H4C11, VMO1, CAT, CDH6, STIP1, UNC13D, PSMA3, RPLP0, DCTN2, MANBA, CCT3, HSP90AB1, ACAT2

Column: 41421_2022_418_MOESM5_ESM.xlsx-a_PrV_PoV_DEPs-GeneName
Caption: Supplementary Table S5
Genes (133): LCP2, CHID1, TXNL1, H1-3, STK26, TBCB, SEPTIN11, DCTN2, EHD1, ATIC, STXBP2, CCT3, CSK, STMN1, PSMB10, CCL5, SNX12, PRKAR2B, GRAP2, UGGT1, GRB2, SNAP23, CLN5, PYGB, DBNL, WDR44, LASP1, TNNC2, XPNPEP1, GSTP1, TYMP, STRAP, CCT4, TCP1, COTL1, SERPINB6, PPM1F, HPSE, RPLP1, SERPINH1, SH3BGRL, TPM2, UGP2, FHOD1, ARHGDIB, ARHGAP1, PTPN18, RAB35, DNM1L, CDV3, MAPK1, NEDD8, SDC4, TALDO1, ABI1, GLUD1, UNC13D, PGAM4, CAMK1, MPST, KIF2A, PRKACB, TUBA8, HSP90AB1, PCBP1, SKAP2, ITGA6, CBR1, PTGES3, ACP1, CCT7, SERPINB9, PDIA6, S100P, CAPZA2, GSTO1, SLC2A3, TMOD3, DBN1, HSPA1B, HSPE1, BOLA2B, CASP3, PSMB4, EEF1A2, SUMO4, PSTPIP2, FYB1, ATP6V1A, GBE1, YARS1, DPYSL2, RAB27B, PA2G4, ARF4, CMPK1, USP5, PPP1CA, CNN2, STIP1, TNNI2, DIAPH1, PDLIM7, SULT1A4, TNNT3, LAP3, DARS1, PRKAR1A, PDE5A, TXNRD1, PPM1A, CCT5, UFC1, EIF5AL1, SNTB1, FHL1, PPP1R7, MYLK, MYDGF, EML2, ROCK2, CZIB, RPS5, UBE2N, ACTR3, BRK1, CRLF3, BIN2, CYRIB, SELP, PSMC4, BLVRA, PIP4K2A

Column: 41421_2022_418_MOESM5_ESM.xlsx-b_OM_PoV_DEPs-GeneName
Caption: Supplementary Table S5
Genes (456): EIF2S1, NUCB1, PIP4K2A, ORM1, ANTXR2, DARS1, C1R, SERPINA6, SEPTIN11, CAMK1, DPYSL2, HPSE, JCHAIN, WDR44, SERPING1, VNN1, RPLP0, PTPRK, TINAGL1, SERPIND1, C6, FBLN1, ANXA4, CCT3, CLN5, PPM1A, PGD, PTRHD1, PRKACB, CPN2, CD163, UNC13D, ADAMDEC1, A2M, LRP1, GOT1, LAMB2, GLIPR2, SERPINF1, MRC1, PPP1R7, PGLYRP2, APCS, ARHGAP1, PSMD9, GPT, ST3GAL6, PSMB1, SKAP2, GALNT2, APOL1, PCYOX1, GOLIM4, AGT, HAGH, PRCP, SDC4, FAM3C, TUBA8, NAGLU, SERPINA4, PSMB4, TXNDC5, SPTB, FCGR3A, EPHA4, ENG, PTPRF, TPP2, SHH, ZNF263, C8A, DBH, CEMIP, CYRIB, IGF1, PEBP4, IGFBP7, CRLF3, APLP1, SNAP23, HSPA5, HBG1, CCT2, C4BPA, LDHB, CRTAC1, RELN, ARHGDIA, TCN2, DCTN2, PIGR, PKD1L1, ANGPTL3, AGRN, GRAP2, PGAM4, BRK1, SERPINA3, FBLN2, C4BPB, ACP1, CPB2, APOF, BTD, PSMA7, SNX12, APOA5, FCN2, C9, S100P, ITIH1, SARS1, COTL1, ANXA3, PYGL, FCGR3B, PLG, P4HB, SFTPA1, FHL1, MYH2, HYAL1, APOE, ITIH3, PLXNB2, COL5A1, CDON, TMOD3, ASAH1, DIAPH1, DPM3, ISOC1, PTX3, ITGB1, IGFBP3, UMOD, PROS1, SUN3, APOA4, NTSR2, ART3, NEDD8, TGFB1, ROCK2, SLC2A3, SERPINH1, HGFAC, ADA2, RNASE2, IDH1, FYB1, CDH11, SAA1, BMP1, APOC2, UBE2N, SHBG, EHD1, TPM2, CYCS, UFC1, PPIA, CHL1, EIF5AL1, IGF2, EIF4H, DNM1L, PAPLN, H1-3, CDHR5, PYGB, A1BG, PPIB, OLFML3, NCAM1, CTBS, TCP1, MDH2, SNTB1, CRP, FRMPD1, CMPK1, UBA7, QPCT, HPRT1, PRKAR2B, PLA2G15, HK1, NUCB2, KLKB1, CFHR2, OMD, SDF4, ITIH4, EPB41, EXT1, TWF2, RAB1A, NEGR1, NENF, EXT2, REG1A, SPINK5, PON1, TNN, TALDO1, PCBD1, GSN, CNTN4, BLVRA, LOC102724971, UBA52, AK1, NELL2, ARF3, KRT20, GLUD1, SCGB1A1, KRT81, DSC2, PSMC4, CFB, PROC, IL1R2, HSPA4, NIPBL, IL1RAP, SNX6, MTAP, CNTN1, CASP3, TGFBR3, UGP2, BNC2, CP, VTN, PCBP1, SOD1, C7, ARHGDIB, TMEM132C, CILP2, TXNL1, CZIB, FAT4, RBP4, APOC4, PI16, MARCKS, NHERF1, SKP1, LGALS3BP, LSR, FDPS, CLSTN1, PGM1, CAND1, PDIA5, PGM2, MGAT1, CNN2, CAPZA2, FKBP1A, ITGA6, PSTPIP2, CSPG4, FAP, SULT1A4, EIF4A2, LMNA, SFTPB, C8G, VCAM1, AZGP1, CBLN4, CD5L, FCN3, RANBP1, KPNB1, LCAT, CDH5, ADH5, GPLD1, HP, SERPINA7, PDIA6, MAPRE1, AOC3, ANK1, FCGR2C, CSK, RAN, PTPRS, SELP, CCT7, BOLA2, APEH, AP3B2, SVEP1, BID, RAB35, GPX3, TNNC1, ABI1, ITGA2, LASP1, CDV3, PCDH12, TNC, CDHR2, F10, SERPINB9, LIPC, PPP1CA, B4GALT1, C2, SAA2, GSTO1, DKK3, HSPA1B, CFH, CPQ, CHI3L1, CCL5, PLIN3, PITHD1, C5, SERPINA10, AMBP, DBNL, FGFR1, HPD, PSMA2, C3, TBCB, SEMA4B, LCP2, TGM2, LRG1, ASGR2, XPNPEP1, QDPR, GLOD4, ICAM3, C1QC, ADAMTSL2, RDX, CRHBP, NRXN1, PDLIM7, KIF2A, MPST, USP5, MANBA, PDE5A, BPGM, MYLK, PROZ, PHPT1, APOB, CCT4, COL6A3, FLNC, ADGRE5, STK26, CD99, RAB6B, F13B, EZR, ENO2, CBR1, HEXB, MB, GGT5, BIN2, CAPNS1, B4GAT1, PSMC6, STRAP, APOC1, ORM2, HLA-C, PACSIN2, OSCAR, DSC1, TYMP, FGL2, CUTA, CTSF, SIRPB1, CNNM2, C8B, GALNT7, LUM, HSPE1, PSMA5, MAPK1, PRAP1, GBE1, DSG2, HLA-DRA, CNDP2, PRKAR1A, MYDGF, MIA3, IHH, DBN1, CR2, CDH6, FCRL5, MERTK, COL6A2, PTPN18, GALNT6, SERPINA1, PTGES3, SERPINB6, FSTL1, F7, NRCAM, ERP29, CCT5, BLVRB, CLEC3B, GPNMB, PTGDS, IDS, TPT1, FN3KRP, FETUB, HSP90AB1, ATP6V1A, ATP1B1, PMEL, FGFR4, COMP, ENO3, STXBP2, CHID1, PDCD6IP, CASP14, GRB2, ADAMTS13, CD58, ARF4, MASP2, PDCD1LG2, PEPD, AFM, PSMA1, RPS5, ACTR3, YARS1, IGFALS, TF
